Gene lists read by software from the paper's tables and supplementary files (Rummagene). Names were converted to human gene symbols, whatever the organism studied; row order is not kept.

Genes (1311): EMC6 TACC3 RPL22 ARAF PPP4C SLC25A26 CHD8 ADGRB1 MRPL4 TIMM10 SNX22 ZNF462 EXOSC6 MVP GALNT16 PCDHB12 DDX42 CDKN1A HSD17B10 NIPBL HLA-DRB1 CSDE1 SLC11A2 NPM1 GNAI2 STX12 CLIP2 DNAJC6 H2AZ2 BAK1 RPS18 HIPK2 DNAJC2 CDKN2A ASF1B NSMCE4A SCP2 OPA3 PAXX RHOQ SLC12A9 THOC7 SMARCE1 ZFP28 PUM1 BCL9 EPS8L2 DCTN5 MED20 GPR17 THY1 MYO1F PPP1R35 SPECC1L GAPDH SERPINB1 NPFF UBA6 DBN1 TMEM208 SDC3 PTER TENT5B IGF2 PMEPA1 PXDN CLDN5 ABCB7 GPX4 CRYZ YIPF3 ULK3 TBC1D3C MFGE8 SCO1 FTL ITM2B SERF2 SLC75A1 APEH KCTD13 CDT1 GPC2 RAVER1 LOC389831 ADCY6 KRIT1 SERP1 HILPDA PPRC1 PRKAG1 PHPT1 GTF3A TTC3 TMEM101 MAMDC2 TRIO GRHPR DBI NIPA2 MKKS CALCOCO2 RAI1 PUS1 SRSF2 RTL8C RAB10 ASGR1 MIB2 NKX2-1 ZMYND19 SLC16A3 HTRA1 SYT5 CCR5 BRSK1 MRPL11 CDIPT PCNX3 PDLIM5 SEPHS1 REPIN1 MND1 FCGRT LSM7 ADM NTRK2 VPS35L DZIP1L GANAB SLX1B PDGFRA ARAP3 RCCD1 HMOX1 AKAP13 MAP2K4 CLK3 PURA POLR2F FAM50A UQCRC1 ARF1 AGGF1 MAOA RHOA CCL4 CHST7 ZFP36L1 DESI1 PLCB3 HELQ COL27A1 MLC1 PPP2R3B LCAT MFAP3 NF2 SEC61A1 CTDSP1 NOVA1 UCK1 CHST8 CANX RANBP10 IQGAP3 MICAL1 PTPRA TASP1 ASAP1 LASP1 MT1X NDUFAF2 RPP25 FNBP1L TSC22D4 NME4 U2AF1 ZBTB34 NEO1 NDUFV1 MCM7 LSM3 PPP1R14B MRPL28 POP7 TTF1 CHERP TNFRSF1A MED11 LAMC3 ARAP1 COQ4 FBXL18 TMEM121 CD14 ELAVL3 ALDOA SAA1 DHPS CAVIN1 FOXD4 PLCE1 CA10 TERF1 RRP9 CALM2 PNISR XRCC6 BCL7A NCF1 THRA LIME1 TLE2 RPS5 JARID2 SPARC KCTD4 IFIT2 BAALC CNOT3 PACRGL CLPP FAM217B PEX16 ATG7 DXO EEF2 NFASC FRMD4A CSNK2B ARHGAP35 IGFBP5 NPB MRPS21 RPL28 SOD2 ARL4A DDB1 RENBP YBX1 ZBED5 ETV6 APOC2 GALNT10 STAT3 HDAC7 SZRD1 ARPC5 ATP6V0E1 CCL3 IMPDH2 SMAP2 COL20A1 EP300 FANCA RUNX1T1 MRPL58 STX5 PPIB IDUA NCK2 COL1A1 GPR173 GPAA1 HCST SPRY2 SGF29 IGFBP3 TBCA CDK5RAP3 SEZ6 AHCY RPL18 OTP CHI3L2 FN1 TMEM108 PLA2G2A SYNJ2BP SNRPE ZBED8L ARHGDIB PRKX CROT VGF ERI1 CACFD1 TBC1D14 ZSCAN21 NAXE SPTLC2 WWC1 ARHGEF7 MCM3 PCDHB10 CCDC102A USP9X NOSIP KCND3 PTPRZ1 H3-3A TPM2 PPP2R1B FAAP100 HCN3 ENO2 CCND1 ST3GAL4 ZNF414 GUSB CD74 CAMK2N2 ALDH3A2 FDX1 PJA2 ZNF317 A2M MIEN1 DDX41 PKM SYTL4 BCAN PTMS EFTUD2 H2AC18 RSPH3 DGCR6L CDYL PELI1 PUM3 SLC27A3 RNF44 LIMD1 DAXX NCF4 SLC44A2 ZNFX1 HACL2 RBBP4 OCRL SH3PXD2B KPTN C1orf159 SNX6 MRPL45 MAST2 HARS1 PGAP6 ANGEL1 SUPT3H FSCN1 SULF2 TNKS RELB SLC25A5 CLCN7 NASP RPS26 PAGR1 CLU LTF LTBP4 RIOK3 TOMM22 KCTD2 SCX GOLGA4 MAP3K5 FOS BCL7C RPN2 GSN COA4 PIKFYVE SEMA5A OSBPL3 DCAF5 SPPL2B JADE2 OLFM1 PLA2G4B FLNA SLC11A1 IFNGR2 PDE4D RAB11FIP3 DHTKD1 SRGAP3 POLD2 EIF4EBP1 COL1A2 BTG1 DHRS4 HIC1 TIA1 HEBP2 SERPINH1 PPT1 NUP85 DNASE1L2 SGK1 CD320 ARHGEF19 ITGA3 C1orf21 CHCHD5 FARSA SEC62 PPM1F ENTREP1 AKR1A1 CNOT6L PPIG SMARCC1 FBN3 KMT2C BNIP2 RPL23A TBX3 ZNF48 ABI1 CASKIN2 RPS25 RFX7 ATOX1 SPHK1 STAT5B MT2A ABHD3 LRRC42 PPM1G PYCR1 NELFE IPO5 LAMB2 KAT6B SH3RF1 TNS1 IER5L GTPBP3 NCAPD3 PYM1 SHD TFDP1 SLC7A1 KLF6 CYP19A1 THRAP3 PFKFB3 CLPTM1 PCGF2 TPP1 RPS3 GSTT2 NXPH4 NACA PSMD5 UBE2D4 AP4M1 UBE2L6 GLCCI1 CORO1C TRAF4 KRI1 NLGN2 VANGL2 PCDHGC3 RNASEH2C DPYSL3 RAN UBC EID2 RPL13A ARID3B RPL18A IDH1 RBM42 MTCL2 SSR2 SCARB2 GABBR1 SMARCB1 PLAT CDK4 E2F8 C19orf47 SOX2 PIEZO1 WSCD1 RPL30 PSMC3 IFT27 EXOC2 COL2A1 EPN2 EFEMP1 NHERF1 STEAP3 PRPF6 CREB3L1 ZNF362 EIF3F RPS2 PDXK DYNC2I2 MPV17L2 GATAD1 ROMO1 SOBP C1QL1 PTN TIMP1 MAD2L2 NUP42 HEY1 HUWE1 CPT1B CCR1 ECHDC1 C3 PLIN2 NCSTN FOXN3 RSBN1 RPS19 PUSL1 SLC7A6 TPST1 COA8 ASCL1 ELAVL1 HMGB3 SLCO4A1 DCUN1D5 TRAF7 TAX1BP1 LBR CD81 COTL1 CORO1B KCNQ2 SARM1 ST6GALNAC2 CTBP2 APOE LRRC1 ARMC6 CEP95 LUC7L3 GDF15 SRP14 SMARCA4 PON2 BAZ1B CAPNS1 MAX CINP ADGRG1 FNBP1 RPL41 SNRPN NFKB2 CCDC78 SERPINE1 SCRN1 PGPEP1 MARCKS COASY ACTB AMH FYN LAS1L SLC35H1 AGPAT3 TLE1 AGBL5 NAA10 DDR1 THAP11 SLC25A39 RBM25 NOP10 KCNIP1 PDIA4 SEZ6L SGTA DVL3 SERPINA3 SCUBE2 ZNF777 FERMT3 IK ZNF135 TPGS1 PTGES3 PNN MED12 EMC3 NAV1 TPM1 ILF2 FASTK SEC61B GID4 CHD1L H2BC5 SNW1 EBAG9 MRPL20 MMP28 PEX12 CCDC102B UBE2S XPR1 EIF2AK4 IFI35 MYT1L PTTG1 SLC35B1 SMARCC2 RPL34 PCBP2 EPHB3 FOXM1 MAN2C1 PLXNB3 TRAFD1 ATP5PB UBQLN1 FLAD1 DSCAM POLDIP3 TCEA2 P4HB SRI PLOD3 TSPAN6 MTA1 MKI67 ANKMY2 PLXNB2 HNRNPM G0S2 POLR1B NAB2 OSBP DGKD CBX3 SEC14L2 CPSF1 SELENOI MAGED2 TRA2B CLCN5 NUDT14 CPA1 TGIF1 GPSM1 TCF4 DNAJC30 DAGLA SETD5 S100A4 ZNF532 PPP1R18 MTURN MAP6 TIMM50 CRMP1 PSMB6 NME1 NT5DC2 NCAN AIMP2 CSPG4 RPL12 EXOC4 MOV10 MVK MIF4GD PRELP TCIM IFI30 ALG1 TCF7L2 BAIAP2 GLUL TOP2A CD163 TK1 RPL6 ABCF2 NICN1 NAIP RHOB GFAP TCTN3 HNRNPH1 CSNK1A1 RAB5IF PER1 SOX4 RIF1 MRPS26 SMG1 SRSF6 RAB7A NUDT22 ATAT1 DUSP1 MRPL46 SRM PI4KB GOSR1 RPL36 PHF12 HMGN1 IDNK CXXC1 GPR108 SHPRH LTBP3 NKAIN4 INIP MACF1 RNPS1 TADA3 NDRG1 FLOT1 THYN1 PRDX4 SCG3 APH1A ARMC2 CTSB RPLP2 LRPPRC GRIK1 FEV PLAAT1 KHK NIPA1 EGR1 MAP4K4 LHFPL3 PLAUR CASP6 APOD SH3D19 PDE9A HSD17B2 SULT1A2 SIRT5 SLC29A2 WDR26 IRAK1 EEF1A1 RNF157 LMNA EID2B LAPTM5 SNRNP200 RBM8A SERPINE2 PTMA ARHGAP33 LMTK1 SIPA1L2 EIF4A1 MRPL36 ABCC3 PHIP ST6GAL1 ADAMTS9 RRP36 KAT8 ORC3 VEGFA RPRM ANKRD10 DIP2A PRRC2A PI3 TRMT1 FOXD1 BLOC1S1 CD151 GNMT AP3M1 CHD2 S100A6 PSEN1 APOC1 AKT1 SPEG PGD ILF3 BAHCC1 RGL2 SERPING1 HM13 KIF22 NBPF1 ACTG1 SRSF12 KCNAB3 OLIG1 KDM2A DUT CHI3L1 RBM28 SPOCD1 MMP15 ZNF33B CARD19 SCRIB PECR FAM168A MANBAL NDUFAF3 IFRD2 CD63 ING4 ACADVL NDUFC2 PSD2 ZNF189 NPRL3 RERE SPSB1 SPTBN2 WDR1 PSMB10 EMP1 PDE4B MIF TXNDC15 HADHB ARIH2 ITGB2 SAMD4A SPG21 KCTD5 LAMA4 PHF14 DYRK1A NIPSNAP2 ARHGAP42 SMARCD1 DRAP1 OGFR UBE2L3 ENG PYGB CHADL SLC52A2 MAML2 UNC13D POLR2G MARCHF4 SLC27A1 TGM2 TOMM20 CERS2 NTRK3 SPINT2 ANKIB1 RASA3 SH3GL1 TFF1 NES ENDOG AKR7A3 TMED3 NCAM1 PCDHB2 SPRY4 RCN3 TOX4 GIGYF1 THOC2 POLDIP2 HMGN2 TSEN15 SRP72 RPL23 RBM26 OBSL1 APPL2 TUG1 CAV1 ZC3H7B CCT6A HLA-DQA1 ARIH1 PIGQ HSPB1 OBI1 PHB1 GNB2 PTPN11 CBX2 ATP5PO HNRNPA1 DNASE1L3 YLPM1 ERCC3 DHX38 PRRC2C NAGLU SF3B2 TOB1 BGN CD99 EMILIN3 MOGS RAC1 ATG16L2 KSR1 PIMREG KDELR1 LGALS3BP POC5 EIF2AK2 MRPL12 LRRC41 OGT UBE2G2 AP5Z1 RPS29 ATF4 EEFSEC UBTF UBA52 PSMA6 C1QC IP6K1 ARHGEF17 HES6 TFAP2E CCNB1 SF3A3 NAGK MYL6 ACAD9 TUBB3 ZNF326 CHMP7 CAPN15 LYPD1 MARK3 RAMP2 LDAF1 STK40 ZNF384 TAGLN2 FUNDC2 MYNN HLA-B CHST11 CAMTA1 BMP7 SFPQ SSNA1 RNF25 FAAP24 AGRN HSPB7 CDK3 NUP37 PSME3IP1 CPXM1 GEMIN4 TAF11 RAB14 CNN3 CENPF NEK2 NINJ1 MAT2A SMURF2 SNRPB IGFBP7 PDIK1L HMGB1 DUSP14 CDC23 HLA-C EWSR1 RPIA EFNA1 GFUS ZFP82 BTN3A2 ATP10B POMZP3 LUC7L CHTOP ZNF32 SULT2B1 MED24 CNOT4 OTULIN CNPY2 SF1 CUZD1 CHST3 FLT3LG VCPIP1 SAA2 YIF1A GRB10 IGFBP2 BTRC QSOX2 MAP3K1 CACNG4 NAA35 SQOR TXNDC12 CKB RPL35 POGZ RCOR1 SRSF9 VIPAS39 BCL6 PPP6R2 TMEM115 DAD1 ZNF606 TIMP2 AKT2 IQSEC3 GM2A C21orf58 HMGB2 NBEAL2 NHLH1 GTF2A1 PHLDA1 SDF2L1 SPATC1L LRP10 PILRB ATXN1 ELOF1 CALM3 DDX54 FAM222A VIM MECP2 ST7 SLC25A51 KMT2E POU6F1 MTIF3 PAK5 SH2B1 KIFC3 SUN1 AK2 IGL FTSJ3 ALYREF PPDPF JPT1 THAP2 CLTB RELA USP47 RTRAF NGFR CCDC14 ALG12 TAOK3 FAM20C MSRB1 SHC3 UPF3A TPX2 SAR1B ARK2N VCAN ZUP1 SART3 ADA2 SRRM2 VAT1 ZNF584 TIMP4 NUFIP2 GPBP1 DARS1 HMBS NFAT5 COL6A1 ACAP3 CRYAB SLC25A6 ASRGL1 GLE1 PSMD8 HCFC1 SOD3 PPIE SETD1A GADD45B RPS16 INTS15 UNKL ZYX CCT7 RPS27A FIBP SDHC SCARF2 DNAH7 ARFGAP1 SLC12A7 ZEB2 POU2F2 MARCHF9 UBR4 KNL1 SEMA6C STAT1 SAP18 EIF3G WDR90 TOR2A ASAH1 EGLN1 FLNC RMP64 TRIM28 AAR2 CCDC57 MFSD1 RNF20 CHLSN P2RY11 RPS15A TRMT112 TXN RPL14 TSSC4 CNTNAP1 ATP13A1 HDAC1 CYTH2 ARID1A BAX MTMR2 MLEC DPH7 CCNL2 METRN LRR1 N4BP1 ANXA2 HBB KLHDC8A SERINC2 ZFP36 TXN2 MAPRE1 CP ELP6 RPL13 NCOA5 KNTC1 TAF9 ARC LAMB1 SLC25A32 DHX35 POLR2J OSM NPW IL32 CPNE1 CEP57 ACKR3 LSP1 ZNF793 SUZ12 DDX39A NRP2 TCHP CIB2 MMP2 BAG3 COX7C SBNO2 SMOC1 SF3B4 TXNIP PCIF1 PABPC4 FBLN7 ZMYND8 PHF8 EIF2B5 GADD45A TSHZ3 MST1 STAB1 TDRD3 CYP39A1 RPS13 RPS15 SERPINA1 TKFC HSPA1A RPL11 ARSB ANGPTL2 RAB31 RETREG3 MPND TMED4 LRCH4 TFDP2 MGST1 SLC50A1 ANXA5 FICD NPDC1 PEBP1 KARS1 MAFB PDRG1 ANKRD12 COL18A1 MTSS2 ASCC2 RPL3 THAP7 CENPL MAP1S SLC43A3 RCN2 RHEB PRPF8 H2AX NAPEPLD EDC3 FCGBP CD40 CD47 SART1 WRNIP1 TMX4 PEAK1 DDR2 IVD GPD1 CERS5 STMN4 H2AZ1 RPL37A RPL7A CAP1 ANAPC5 TALDO1 RPL15 DDAH1 CCDC86 SRA1 PDIA3 CUEDC1 RPL29 SLC46A3 RNF126 RPL26 DNALI1 HLA-A CUX1 PDXDC1 NKIRAS2 LARP7 STK32B ZNF92 TOP3B MAGED4B PLXNA3 ARPC4 ANKRD26 THBS1 NDUFB2 UBE2K NDUFA13 MPV17L MEX3B RPS11 ZNF791 PIGS ATG5 GNAO1 DCBLD2 DOCK6 CAPN5 ZNF404 TBC1D10A DPY30 BTG2 SNAPIN SERPINB6 COG2
Column: pone.0010210.s003.xls-out-Unnamed_4
Caption: a FDR cutoff of 0.1, we identified 3,352 tags that show significantly differential expression (**Table S3**)  Up-regulated genes in GBM tissues compared with normal tissues.(0.46 MB XLS)  Click here for additional data file

Genes (406): YBX1 CHERP EIF2B5 CDK5 GALNT9 IDH3A STRAP SPARCL1 HIP1R PTPRE RBM25 YPEL5 LTBP4 TMED4 RAB11FIP3 CIB2 BCLAF1 TGFBI LAMB1 ARHGEF3 MAP3K5 TTPAL SEC61B CNP PPP2CA HPCA SLC7A6 KMT2C UBB MAP6 CREB3L1 SLC12A7 CYP19A1 CCT5 HECTD1 KIAA0930 MAT2A SULF2 APP PCBP2 CTSF CCK EDIL3 AKR1A1 KCTD13 NCDN EEIG1 BTBD10 GALT MGST3 PSMD5 LTBP3 MYO6 NTRK3 CNOT4 STOML1 KIFC3 KLC1 SH3PXD2A EIF4G2 ZFP36 KMT2E RDH14 SCD CD63 RCN2 MFAP3 RPLP2 KCNQ2 CSPG4 H2AZ1 GDPD5 KCTD5 TNK2 COL2A1 LGMN GALNT10 AKT1 GRIN1 LUC7L3 RPL23 TUBA4A DNM1 KATNB1 TPM2 ARHGDIB NOC2L CPNE5 CCNI VEGFA PDYN PAK3 GOT1 MGAT3 SNRPA1 PLEKHM2 TAGLN3 RAN CAMK2D PFN2 PPP2CB MRPL36 CALM2 TGIF1 FAM107B TRUB1 PLD3 S100A6 SLC22A23 TMEM128 NCAPD3 LASP1 BLOC1S1 NEO1 PDXP PDIA3 RPL8 ASCL1 THBS1 ARFGAP1 NDUFB5 CCL3 SAR1A TAP1 NRCAM LRRC41 APOE PHLDA1 LARP7 SYT5 GLUL GAPDH FAM131A RHOA NDRG1 DPYSL3 FSCN1 RUNDC3A ABI1 STX1B IDS HLA-C PON2 FNTA ENC1 HSP90AA1 YWHAE ENO2 ANKRD36B HSPA8 NDUFV1 IGL ZFP36L1 MYCN EPHA4 YWHAG FTH1 SPECC1L COL18A1 DUSP2 OLIG1 KCNAB2 UBC CTNNA2 FNBP1L TTC1 SPPL2B CDC23 GTF2I PEMT NR2F2 MYO5A OCRL SLC9A6 SNW1 ARL1 SEPTIN5 TUBB2A PILRB GRHPR FTL IFNGR2 ACKR3 MAPK6 RAPGEF3 RGL2 SLC16A3 TERF1 TBCA SEPTIN11 P4HA2 PER1 SLC25A6 RAB4B BMERB1 LDLRAD4 PARP1 STAT3 DDX54 RTN3 CHD2 ANXA5 IMPDH2 FAIM2 SOX4 AP2M1 RPN2 CTSB PMEPA1 DENND5A SEPTIN7 RHOC RHEB ZNF777 ECHDC1 ARF3 ULK3 TPGS2 BCOR SOD1 VIM NACA TSSC4 A2M RCN3 TCF4 NSMCE4A DCUN1D5 EGLN1 N4BP1 TRIM41 H3-3A SLC7A1 MAP2K4 CHN1 ABCC3 KAT6B AKAP13 KCND3 RBFOX2 RPL31 IQSEC1 CDC42EP3 SRSF2 PUM3 GUK1 EPN2 TNFRSF1A HMGN1 SRGAP2C RECQL5 PTK2 WDR1 PDIA4 SOD2 SDC2 PRKACB UBR4 SELENOP HMGN2 YWHAZ SPARC RPL13A BCCIP RNF213 RPL5 CCDC86 RPS3 BGN AHNAK2 SLC11A2 ASPHD1 DDX21 LIPE LMO4 BAIAP2 RPL10 CAP1 KCTD17 SCN1B ITPK1 UBTF PDGFRA PPP2R2D SNCG CLU MAGED4B RELB RAB31 PPIB DGKD PRRC2C NFKB2 KDM6B PPP4R2 ZNF317 ARAP3 NUP42 DAXX IDH2 TCF7L2 RANBP1 RPL13 IFI35 PNRC2 ATP5F1C POLR2G NME1 VSNL1 UNC13D MMP2 POM121 SEC23A REEP5 SMURF2 ABCF2 PGD PSD3 RAB26 RPS16 ZYX SARAF FOS GLE1 TXN SLC75A1 LTF PRDX4 HSPA1A SFPQ MEF2C APOD CCT6A OCIAD1 CCR1 IGFBP5 TUBB4B YY1 KIF1A GYS1 SRP14 PRMT2 ENG HMGB1 RPL18 DHX35 CDKN1C DPH7 PPIE SETD1A PFKP DNAJC2 SF3B2 GALNT6 RAP1GAP SF3B4 PCDHGC3 BTG1 PREPL CRYAB NF2 PLEKHB2 SNRPE RHOB ZMYND8 SH3GL3 RPL41 PFKFB3 COPS6 TPT1 DST FLNB RAB7A SLC25A5 GPX4 CANX XPR1 RNF20 PRKX CACNG4 ELAVL3 NOSIP PRDX5 RPL12 ANK2 TGM2 EMP1 RPL9 PUM1 PTPN11 DDB1 SRA1 RBFA SPEG LAMP2 NPLOC4 RERE STMN2 MATR3 CARD19 PRKAR1B LIMK1 HS6ST1 SLC17A7 TSG101 ERCC1
Column: pone.0010210.s008.xls-Suppl_table8_2_tgfbetaregulated-Unnamed_1
Caption: genes which are either regulated by TGF–β or exhibit potential as protein-protein interaction partners (**Table S8**)  TGF beta related genes differentially expressed between GBM and normal tissues.(0.09 MB XLS)  Click here for additional data file

Genes (7): CHI3L1 FOXM1 TGFBI NGRN L1CAM SOX4 CHI3L2
Column: pone.0010210.s005.xls-Sheet1-Unnamed_2
Caption: values of these genes in the MPSS data from pooled samples are shown in **Table S5**  Selected genes for PCR.(0.03 MB XLS)  Click here for additional data file

Genes (1378): MTCH2 SMDT1 PRR18 ENO2 DYNC2I1 HLA-DRB1 HERC3 MDN1 DTD1 BTBD8 SRPRA NPLOC4 PAOX DDX49 MAPK8IP2 LAMTOR1 APLP1 PNPLA6 PLPPR4 DDAH1 SYNPO RASAL1 RELL2 MAFG CCT8 SLC25A33 PPP2CB OS9 POM121 MAN1C1 DMTN SH3GL2 PDYN PTK2 HDAC6 SARAF MAPK9 NDUFB5 UBE2D3 ZNF282 NCALD PRMT2 TMEM184B TLCD5 TMEM59 ARFGAP2 ZCCHC12 MOSMO SESN1 SLC25A12 MAN2B1 TM7SF3 PAIP2B NRGN C1orf122 TMCC2 FOCAD MED22 SYN1 TTC3 WASF1 MAPK3 MLLT1 GRIN1 VSTM2L CALM2 CNP MYO5A DNAAF9 RDH14 BASP1 IL34 CAMK2D RAB4B LIPE CAMK1 GPRC5B SEPTIN11 SEC23A CARMIL2 KIAA0930 ACOT7 HPCAL4 RPS6KA2 PEG3 RFX5 COG1 CFL2 BOK CDKN1C ZNF106 TTC7B AVPI1 COL8A2 RNF130 AKAP11 DHCR24 DCAF5 RAP1GAP2 DGKZ MANBA CRTC1 ARHGDIG MICOS13 KRI1 RNF5 PFN2 DSEL CNTNAP5 SLC25A18 SWI5 ARRDC2 MYCN GABRD FOXK2 MADD DNAH17 STMN2 SORCS1 HIRIP3 ITPK1 STMN1 CAMKK2 PEMT RBM6 VSIG8 MAU2 FOXO3 INTS3 ATP1B1 DNAL4 SEPTIN4 RUBCN RNF112 SPINT2 SREBF2 RABGGTA PTGES2 PPP4R1 CRH CARTPT IFNAR1 SGSM3 SON KIF17 RPS6KA5 PSMB3 IDS WWP2 ENC1 YWHAZ NMT1 BOC MRPL43 PLPP1 CAMK2A FCGR1A GUCY1B1 CDK18 TEPSIN NDUFA3 HIP1R CHGA SNRPA1 ANKRD13D AMPH RABL2A SLC9A6 CELF4 C1QTNF4 MOBP CORO1A CDK5R2 OPRL1 PTPA CA11 RANBP1 SYT3 ADCY2 GABRA1 LRRC73 VSNL1 CST3 EVA1C SAA1 YPEL1 SH3GL3 PLCB2 MBOAT7 TPGS2 CNDP2 RNF187 SSH3 ECE2 SYN2 KCNQ4 BCAN TRMT6 TSG101 HAGH BIN3 SPART CHL1 PRICKLE2 CALM3 FAHD2A NRXN1 KCMF1 SPTBN1 ATP6V0C FGF1 BCOR PTMA PIN1 PRSS3 AASDHPPT ZNF33B PTP4A2 TGFBI IGSF3 ARHGEF25 SERINC1 SUCLA2 ARL4C VCP EMID1 NPEPPS TTC28 SCD5 TMSB10 SLC9A5 SYT1 BHLHE41 CRYAB EMX1 MID1IP1 HECTD1 RPL5 CAMK2B STXBP3 PABPN1 KCNH3 PLCB1 UQCRH RUSC1 NDRG4 NDRG1 CACNB3 PSMD2 CALB2 AGPAT1 MRPL16 ANXA7 NPTX1 CHERP NOP56 CD22 CMTM5 GJB6 NSG2 YWHAB PLD3 SERGEF CABP1 ABR ENPP2 CPLX2 USP25 BMERB1 TERF2IP C1QL2 TMED2 TNFRSF11A SNRPN NTRK2 LIMK1 TMEM26 COPA TRIM32 SLC17A7 ZNF670 PREPL SLC4A10 ASTN1 EP300 OARD1 NT5DC3 LARP6 FAM107B LRBA SEMA3B LMF2 SELENBP1 DNAJC1 HDDC2 NR1H2 LRRC27 CISD2 S100B GAMT PPIP5K1 PFKP KCTD3 CBLN2 METTL9 ATP6V1B2 P4HTM RTN3 EIF4G2 LANCL2 CRTAC1 ZNF331 MGST3 NEMF DYNC1LI2 WBP1 BIN1 SRRM1 ATP6V1E1 BCLAF1 CAPN1 UGP2 WDR35 CDH13 ZSCAN18 VPS41 MRPL41 MAP1S DNAAF2 TNFRSF6B RRP8 STX1B GPATCH8 TMEM38A PHTF2 OSBPL11 USP14 PPP2R2C SGTB BBLN TLE1 POLR3K TMEM150A MAPK1 FXYD7 RPL10 MARK4 MFF RYR1 PPP2R5C CACNG3 ATP6V1H MBP SYNGR1 SCAMP2 FGD1 ARL1 ATP8A1 TAF6L UNC5B CABLES1 AHDC1 CKMT1A PLAAT3 SLC47A1 SAP30L NQO2 UQCRB ST8SIA3 PDXP GALNT6 RNF26 SELENOT SEMA4D SNCA SPOCK2 C1orf52 ECH1 GNG3 LARP1 ATP6V0D1 ZNF506 EIF1AX B4GALT5 STUM NECAB1 NPM1 SASH1 NRCAM KLHL26 HSPA9 ATP2B2 TAOK2 IFI6 SRGAP2C PPFIA2 UCHL1 AHNAK2 ZNF513 AMER2 LRFN2 MOAP1 GABRB1 DNAJC11 COX6B1 CCK PPA1 RNF213 CYFIP2 RUFY3 NCAM1 BTRC SULT4A1 POR PTPRT UBAP2L LIMD2 TLE5 RAPGEF3 DLG4 DENND6B GNAZ CEP250 CLSTN1 CYB5B HNRNPK CPNE6 MMS19 NUP62 FAT3 KCNAB2 LINGO1 OPALIN VDAC1 MTERF4 SVOP B9D1 ENDOD1 STRADA MATK GABBR2 ARHGEF3 IQSEC1 ZNF629 PICALM SPTAN1 STRAP CS ADAM11 LZTS2 ACAA1 KIF21B MLLT11 LMO3 ZNF783 RGS2 CITED2 SLC25A22 VAMP2 MSX1 MAPT IL13RA1 SH3PXD2A SLC22A23 NFIC ARL6IP4 KLF13 RGPD5 NUMB MYRF GMFB RAB9A CBARP RGS4 PUM2 BAIAP3 ARL6IP5 AP3D1 WDR48 FTCD PRKAR1B PRKCG AQP4 AGO2 COX7A2L EXT2 EMC2 BLK MAL SLC6A7 MAPK6 SEC14L5 LAMTOR2 MRPL37 GPR83 FSD1L MYEF2 AKAP6 PRXL2A MED13L ELMO1 HS3ST2 SFSWAP CHN1 DENND3 TSPYL1 DPYSL2 NECAB2 PKD1 RIDA ATP5F1C HSPB8 ADD1 PLEKHB2 EDIL3 PDE4DIP TNFRSF12A FRMD5 FCHO1 BCCIP BEX3 DDX24 CYP46A1 GPM6B NKX6-2 LHPP NAPRT ALDOA SLC66A2 RASD1 ZNF486 TM7SF2 YWHAG MAST3 CTSF RPS6 HSDL1 NTAN1 CPNE5 ACTR3B RPRML IDH2 ARF3 INSR LPCAT4 TSPAN5 SNX6 PEX11B PRKACB PCK2 ELOVL1 COQ10A ZCRB1 TMEM151A THBS3 MKS1 PMEPA1 GLO1 CCDC106 YY1 TTPAL NANS CDC50A ENTREP1 SNCG TRAPPC10 AP3S2 ANKS1B ZNF626 PRRT2 CLCN4 NRBP2 INPP5F PRRT3 SORT1 SYT7 PSAP CNTN2 HSD17B12 TNFSF13 RNF10 TRUB1 TPRN SCD ITPKA GAP43 NUCKS1 COPS4 ZBTB7A SKIC2 SLC44A1 BANF1 C1S NSL1 FAM241B EPB41L4B RNPC3 SORL1 GSK3A RBFOX1 BTF3L4 NCS1 TMC6 CLDND1 RECQL5 PSD PPP2R5D YPEL5 MRPL48 STAMBP CNTNAP1 ADAMTS4 SDC2 C1orf115 ELAVL3 FSD1 PRRT1 PHLDA1 RSPO3 KLC1 THRAP3 FAM171A1 SYNGAP1 CBX6 HLF SAP18 PPP2R2D ATG16L1 NPAS2 STX1A SLBP ZNG1A CPNE7 SOWAHA GAS2L1 ERCC1 PRDX5 HSPH1 LARP4B CNPY4 RAB27B ZDHHC18 SIPA1L1 SDS HES1 COX6C BSCL2 ZFTRAF1 PYCR2 QDPR CLDN10 TOM1L2 DUSP2 AP2A1 SOD1 NR2F2 CFAP263 CTXN1 CAMTA2 MGAT3 PRKCSH RTN1 GRID1 STXBP1 KLHL9 PIR MAP4 CPNE4 ATP1A2 RTCA NCDN ATP5F1A HABP4 HSPBP1 COX7A1 RPL3 DYNC1I1 TUBA8 HDLBP LDLRAD4 ERC1 ACP2 ACTR3 EEF1A2 PTPRE EEIG1 PDE4A RILP DHRS1 AIG1 DIRAS1 EIF3CL STOML1 TMEM248 TMEM63B STARD9 GPR62 NIPA1 ALDH7A1 SLC25A4 PHC1 APBB1 SLC25A23 TESK1 FTH1 SYNGR3 MAP1A FIBP GLI4 CLIP3 PKP4 HDAC5 TBPL1 ENOX1 ZNF441 DHPS SEPTIN8 EID1 NPTXR TRIM41 SERPINF1 APTX MATR3 NEU1 STUB1 PLEKHG3 FAM219B ZKSCAN1 SFXN3 C14orf132 CBX7 LSS FABP3 EXOC7 ZNF536 CACNA1C SYT12 FBXL16 SLC1A2 CACNB1 THY1 L1CAM SLC6A17 CUTC TMBIM6 ARF1 EIF4E2 SQSTM1 TMEM123 AK5 MVD GEMIN7 DSCAML1 KCNC4 EFHD2 SDCBP PITPNM2 LARGE1 PPP2CA DUSP8 MESP1 CNNM1 KLF2 CKB ST13 PCP4L1 KCNN1 FLNA TUBA4A PLA2G15 CCDC85B PIK3R1 VWC2 FLNB ASPNAT DEDD UNG UBALD1 MYADM CDC42EP3 RAPGEF4 DLK2 SEC23B COPS6 PLPPR2 ZNF160 GOT1 KDM6B TPP1 OPTN EPN1 PARP1 RBFA TPPP3 HSP90AA1 TPPP HIF1AN LZTS1 SERINC3 EPB41L2 HACL1 CSRP1 PRKCE SGSM2 TUBB4B SH3BGRL REEP5 HRH3 COL5A3 PROSER3 GNG7 SLC12A6 CLEC3B P4HA2 LMO4 NEUROD6 NF1 UNC79 ARHGEF2 SSRP1 TMEM63A ST8SIA5 TMEM39B LAMP2 SNAP25 LGI3 DKK3 FECH RAB3GAP1 DGCR6 LGI4 RAP1GAP HSPA8 GPR108 TMEFF2 GAS7 MPDU1 TSPYL2 TCF20 OXLD1 PRPS2 TMEM128 NPY SEPTIN3 BANP NONO PLEKHG5 ME3 UNC13A SFRP2 CLN8 RTN4RL1 ADGRA1 INKA2 SLC60A1 AKTIP IRAG1 ABCC8 AKAP1 RASL10A AP2M1 FAM8A1 MBNL1 KIF1A C2CD2L EZH1 TMEM147 VAPA SCG2 DNAJC10 NEFM RIT2 MLLT6 STS GALT ANAPC15 OLFM1 IARS2 ZGPAT KCNT1 GJC2 PAK3 TPT1 USP11 PGM3 TAPBP PHYHIPL DOC2A NEIL2 ADARB1 SLC23A2 GRK2 COMMD9 RUNDC3A TBC1D23 PJA2 ABCA2 TMEM259 CYP4V2 PINK1 KCNIP3 DOCK5 OLIG2 ARPP19 SPARCL1 CEP97 ATP13A2 PRKCB NDUFB8 FAM131A PIH1D1 NFIB NAPB AR TFG GPR37 TMED4 HECA DNAJA4 GHITM RAB6A PLA2G4C RRAGA YWHAE CCT7 SH3BP5 EBNA1BP2 FH HPCAL1 CNOT9 TNK2 SHC2 RPL10A RORA CLBA1 RAB26 UFC1 BCL9L OAF FGFR3 TRMT2A RPS6KA4 CCDC92 SHTN1 DCTN2 APP TBCB MEF2C ITM2B MRPS9 CTNNA2 YPEL3 TAGLN3 DENND1A SNAP91 RIMS2 GATD3 PTK2B ANKRD36B ACSL6 PLEKHM2 FXYD1 TIPE2 TNFSF11 ATP9A TTC14 ANKRD11 RPL6 ALDH5A1 SCG3 PNRC2 CHCHD10 AKIRIN2 PIP4K2A CBY1 CALM1 NPC1 DST RBFOX2 CC2D1B MYO18A CCNI DEAF1 SERPINI1 TPRG1L DEDD2 RPL31 CLASP2 PRMT8 UBE2E1 PSME3IP1 SCN2B CHRNA7 CDS2 NOS1AP KREMEN1 NLRP1 SV2A MOG NUAK1 FMR1 SUSD4 UBAC1 ITGA3 PSD3 AGAP3 STK11 LRP6 CCSER2 ATP2B1 GSTM4 MLC1 CAMKV TAC3 NUDT3 GMPR2 ASPH VSTM2A STARD3 SLC25A3 TCEAL3 TMEM254 SRCIN1 BTBD10 NNAT TTC19 KCNC2 BRSK1 NECAP1 INSIG1 DYNC2LI1 GALNT9 KCNQ2 RNF208 COX5B SIRT3 CCT5 POLR2C KATNB1 TMEM245 PRKAR2B TCEAL7 LY6H ABHD4 FNTA SALL2 OGDHL DPP7 TLK1 DMD POLR3H LMNB2 NOP16 SELENOP HID1 PAIP2 POLR2I EPB41L1 NCAN SAR1A GNAO1 CTR9 RNF220 RGS5 TUBA1B SYNPR ARHGAP26 DNAJB5 IGSF1 NGEF SNCB MRPL19 PFKL TSC22D4 KIFC2 TAF3 HPCA TUBB2A ZBTB7B HSBP1 GRB10 SEC22A PGBD5 NACAD UTP6 GUK1 TAP1 SEPTIN7 NEFL HEPACAM CUL5 SYP UBB SUSD1 PMM1 SLTM WNK2 HYOU1 SMYD4 IGFBP6 RAB15 GABRB3 HECW1 DCTN1 RASGRF1 DHTKD1 NSF ASB6 CLSTN3 RPL9 ACAP3 CALCOCO2 SLC30A3 CAMK2N1 USH1C GPI NRSN2 OAZ1 C1orf216 SLC12A9 AP2B1 PCDH8 HCFC2 BLTP2 ANK2 LSM4 CXCL14 CYBRD1 HSD11B1L CSMD2 OMG CAMKK1 PEBP1 SRSF5 ZNRF3 TMEM151B FMNL1 GIPC1 PTPRN TNS2 PAM SLU7 NISCH FBXO21 PIGZ ADGRV1 WDFY1 CCDC107 TPMT LMTK1 PLP1 PPME1 LOC389831 ATN1 TBC1D19 RPS19BP1 BLOC1S2 DDN RETREG2 CRY2 ARHGEF4 RBFOX3 MACF1 ARL8A PSMD3 IFI35 GTF2I ANXA11 PACSIN1 OXR1 PITPNC1 SCN1B SSR3 ANKH ENTPD6 PPP4R2 NEUROD2 SLC22A17 KLK6 PDXK PSD2 SEPTIN5 GPR162 MPP2 RAB11FIP4 EPHA4 CSF1R RPL37A PARD6A MGRN1 DEF8 BAIAP2 RGP1 LHX6 ZDHHC23 ACTR2 EEF2 CALY DPYSL5 LRRC8D RPL8 P2RY11 CNDP1 SCGN OAT WBP2 ZRANB2 EEF1A1 PNISR CRABP1 CCDC90B EVI5L NSDHL GYS1 TYRO3 NOLC1 HMGCR CPE CDK5 NSMF PIGQ MAP1B ADCY1 LGMN NPAS3 NARS1 HS6ST1 SLC14A1 ELAVL4 NGRN NIPAL4 TESPA1 PTGDS FBXL15 MAN2A2 MAPK12 HPS5 CCND2 PGAM1 ST6GALNAC6 STX2 TMEM59L TMEM109 LDOC1 PAQR6 NOC2L AGAP2 UBQLN2 NDN WDR45 TUSC2 SLC27A4 HNRNPU BSN DNM1 PPP1R3F LAS1L FSTL3 SYTL1 DENND5A FNBP1 ZMYND11 MAP1LC3A AACS CIB1 QRICH2 LPIN2 KCTD17 CIRBP SHMT1 TFEB KNDC1 NUDC CLCN3 WSB1 DIRAS2 HNRNPA1 ARHGDIA SRPK2 UBXN4 RGS6 RNF121 RGS12 FEZ1 CAMTA1 ABHD8 FCHSD2 AMZ2 ETNPPL MYO6 GAD1 WDR5B METTL25B DDX21 OCIAD1 SLC39A10 MCF2L PCDH11X SDHB ANKDD1A ASPHD1 TSPOAP1 MGAT4B GPRASP2 TRAPPC6B ZNF644 PPP3CA FAM107A TTC1 PEA15 RWDD4 FAIM2 ABCB9 RBP7 CD9 UAP1 BLZF1 NDUFA12 C6orf62 GOLGA7B SHANK2 SLC71A2 EXOC3 TSPAN15 CDK5RAP1 RHOG HK1 ADCY5 PLPP3 PMP22 MEIS3 DGKG SYT13 UBE2S DAAM2 GAB2 RHOC BEX2 MYCBP2 FAM135A PCSK2 MEF2D PI4KA RPL7L1 ANAPC2 ZNF79 WSB2 YWHAH CCNY IDH3A GDPD5 EGR3 DOCK9 SLC3A2 SCCPDH SLC12A5 AP1S2 KIF5C SNORC PDZD4 EPHB6 DBNDD1 CAMK1G SST MLF2 ZFYVE28 SAMD4B FBXO2 SH3YL1 FLRT2 RUVBL2 TSLIG3C ATXN7L3 MAST1 FBXO41 TF PPP1R1B RPL12
Column: pone.0010210.s004.xls-Sheet1-Unnamed_4
Caption: and 1,738 tags (1,451 genes) are down regulated in GBM compared to normal brain (**Table S4**)  Down-regulated genes in in GBM tissues compared with normal tissues.(0.48 MB XLS)  Click here for additional data file

Paper: PMC2856677
